Paper: PMC9822106 (part 118 of 178)
Source: Rummagene, which extracts columns of genes from supplementary tables. Genes are given as human symbols even where the study used another organism, and not in the table's order.

Column: pcbi.1010761.s009.xlsx-Epi_GEMs-V4693
Genes (46): CHCHD6, PARP4, SCAF4, CYSRT1, ABCC1, TRPS1, ZNF91, H3-5, PACS1, RETREG1, KLHL15, TAF4, ENPP4, MBD5, ALDOC, DEFB1, PGF, ZNF440, COL7A1, TDRD7, ZMYND11, DOP1B, USP24, ZNF569, CD209, EPHA2, CD83, PI3, PCNX2, RASA2, MMP25, MYB, IL3RA, OSBPL11, ANKRD52, EXD3, INPP4A, ZZEF1, FABP5, ZNRF2, NXF1, CCDC88B, VCL, HSPA1L, TCEANC, VWA5A

Column: pcbi.1010761.s009.xlsx-Epi_GEMs-V4694
Genes (42): ADIRF, ZNF461, QRSL1, ITPK1, VWA5A, ZNF514, IFITM3, MCOLN1, ARSD, FOSL2, ANKFY1, ZNF891, PRRX1, METAP1D, HDAC4, SEMA3B, CEBPA, RUFY1, KICS2, RASSF2, H2BC15, S1PR2, LGALS9B, ST3GAL1, ADAM19, NPDC1, OCEL1, DLL4, CALML3, IKZF2, XKR8, NEXN, ZNF628, ERO1A, RIC1, SPIN4, BTN3A1, PDE4A, SERPINE1, DHX40, LTC4S, ERMP1

Column: pcbi.1010761.s009.xlsx-Epi_GEMs-V4695
Genes (42): LTN1, CBLB, ACAP3, MTERF2, ETFBKMT, MTO1, MICA, RELT, SMPDL3A, SPATA20, BCAS1, DNAJB1, TMF1, KRT23, RNF4, ITPK1, TMEM65, NCCRP1, KLRC4, CYSLTR1, MX2, CFP, HSPB8, TMEM60, SYNPO2, RENBP, ATP8A1, DRC12, CWF19L2, AKR1B10, PNPLA6, SAMSN1, KRI1, USP6, CD28, PAXBP1, ZNF267, ZNF134, PRRX1, TCEANC2, RAB11FIP1, FGL2

Column: pcbi.1010761.s009.xlsx-Epi_GEMs-V4696
Genes (38): AXL, ANTXR2, TAPBPL, ICAM1, PAPOLG, PRKCQ, KLF9, TTC12, ZAP70, LEMD3, VWA5A, SAA2, PRCD, NUAK1, SETD5, ITPRIP, CRTC1, DNHD1, RGS3, ZNF461, SPMIP4, TPSAB1, GSE1, SOX18, KCTD18, ZNF821, SFXN5, TNFRSF8, DMXL1, HMG20A, FMNL3, GCNT1, PYROXD2, LTN1, CCDC30, GALNT6, NPIPB15, PCSK1N

Column: pcbi.1010761.s009.xlsx-Epi_GEMs-V4697
Genes (45): PADI2, SFXN5, ZNF761, POMT1, P2RX7, KLHDC7B, TRAPPC10, BACH2, LRRC69, ARMCX3, ZSWIM1, CD40, EPS8L1, ZFAND4, TC2N, AKT3, TUBB4B, TESC, P2RY13, GCC1, CXXC1, BDP1, FKRP, RTP4, ZNF84, DIS3L2, PPP1R21, TAFA2, PARD6A, NBEAL2, ENC1, SH2B3, PSAP, COL5A2, PITPNC1, TNKS, C1QB, PHKG1, PIGM, CRTC1, RASA4, SLC35E2B, TIPARP, PIK3C2A, LRCH3

Column: pcbi.1010761.s009.xlsx-Epi_GEMs-V4698
Genes (43): ATM, LY96, CAMK4, ZNF816, FIBIN, IL10RA, ZNF652, RNASE1, PASK, ABHD18, AGGF1, TRMT2B, AP4E1, EML2, RPTOR, RAPGEF1, ZNF8, PLPP3, RNF38, LIPT2, PBX2, ABCB1, FKBP15, TSC2, MOSPD2, SNX10, SNX9, IER5L, VPS9D1, CENPL, ATP1B3, OVOL1, MSH3, TRIM58, SEMA7A, MAVS, CCL21, YTHDC2, CCNG2, PPP1R12B, HELB, BAMBI, RFX2

Column: pcbi.1010761.s009.xlsx-Epi_GEMs-V4699
Genes (42): MRE11, TTC12, SPEN, ZNF615, RSAD2, ZNF692, ARHGEF15, CATSPER2, CYGB, CMTR1, USP36, SEMA3B, ANKRD44, ANKRD52, ELK3, CD226, DIS3L2, PRDM15, DOP1A, TRERF1, GDAP2, ZBTB44, OMA1, ZNF540, DCAF15, TSPAN1, MTHFSD, ZFR, TPRN, CSKMT, DHX58, ZBTB34, PRDM8, TMEM106A, SLFN12, SLC43A1, HUS1, PIK3R3, RNF44, ATXN7L2, MMP9, PRCP

Column: pcbi.1010761.s009.xlsx-Epi_GEMs-V4700
Genes (43): PLK1, CHD3, STEAP1, GPD1L, TBC1D19, TNPO3, INTS1, RHOBTB3, ZNF74, PRR14, DHX57, FBXO28, RELCH, TUBB, FBXW11, CYP3A5, SEC24A, PDPN, MAP3K12, DGKA, MEGF9, MCM3, ALDH1A1, FCRL6, ZNF100, CYGB, DSE, GDPD5, HBA1, CD5, MAP1A, TUBA1A, NOTCH4, NOTCH2, F13A1, DNAJC5, LAMA4, USP35, DUSP1, SIDT1, SLC6A14, MAP4K4, MED13L

Column: pcbi.1010761.s009.xlsx-Epi_GEMs-V4701
Genes (39): VAMP4, RBL1, GAB2, LPCAT4, ZNF700, ARL5B, MALT1, RAB20, PDZD4, COA6, CHST15, IPO8, RSAD2, FHL1, ACP6, SPG11, IFIT2, KRT18, ANKH, WDR7, RAP1GAP2, ENTPD1, RBKS, C2orf76, ENGASE, MYADM, SAMTOR, MGST1, SGF29, ZBTB26, SLK, TNFRSF10D, CCDC186, FCER1A, DNHD1, NEK9, KLK8, RGP1, CLDN10

Column: pcbi.1010761.s009.xlsx-Epi_GEMs-V4702
Genes (43): SULT1A1, VWA5A, FBLN1, KRIT1, HHAT, PIP4P2, TRIM73, IRS2, HIPK2, ABHD13, CTSC, ADAM15, RGL4, XPO4, MARF1, SPATA13, UGDH, TUBA1C, IFI44L, SPON1, PILRB, HSPG2, ACSL1, EMILIN1, USP9X, CCDC144A, NELL2, DHX34, HYPK, NFKBID, URI1, TNFRSF11B, MGST1, CCL18, ZSCAN25, SNRK, ARHGAP12, UMAD1, ZNF778, PPP2R2B, CPEB4, ZBTB20, NPL

Column: pcbi.1010761.s009.xlsx-Epi_GEMs-V4703
Genes (42): LCORL, ESAM, ABCA7, PTPRG, SLC25A37, MX2, KRTDAP, GJA4, TCEANC, NLK, USP12, GPR160, AEBP1, GCLM, POU2F2, RASGRP3, SPARCL1, RPS29, SCN3B, GPR27, MMP11, AP4B1, EOMES, ZBTB33, PPOX, CYB5D2, CDK5R1, UNK, CNTNAP3B, ALPK1, PTN, RPTOR, ISLR, SLC9A8, SESN1, AMY2B, TMEM140, SLC2A13, CNNM2, AZI2, ZNF665, TGFB3

Column: pcbi.1010761.s009.xlsx-Epi_GEMs-V4704
Genes (43): FAM193A, OSBPL11, NCOA2, FOXJ2, KCTD13, CBX7, INPP5F, CD96, TIGD1, CAPRIN2, USP18, RIC1, ZNF875, FIG4, SULT1A3, CFH, RALGDS, TLR2, OSGIN2, FAM3D, TNNT1, PILRA, LCE3D, CLDN3, MLYCD, ABCG1, CES2, ZMYM3, ABHD2, LEMD3, GABBR1, SEC24B, GIMAP6, LCAT, MRTFB, SEMA6B, CCNT1, DDX60L, MZF1, MRPS31, GPC3, SLAMF6, TCEANC2

Column: pcbi.1010761.s009.xlsx-Epi_GEMs-V4705
Genes (43): TACSTD2, OSBPL10, ZNF468, VPS26B, ZNF211, ANTXR2, HAS2, SLC25A37, C16orf54, MMP10, H2AC8, STXBP4, KLF7, ACBD4, EPAS1, PPM1F, ZBTB49, GABRP, APOD, RTKN2, MCOLN2, ARHGAP24, KANSL3, ADAMTS9, CRTC2, MKI67, MMP1, APBB3, ATXN7L2, GON4L, POLM, PDGFRA, RASA1, AXIN1, GATAD2B, EFHC1, ERO1B, FUT4, RFX5, STAP1, AGL, RARRES2, PPP1R9B

Column: pcbi.1010761.s009.xlsx-Epi_GEMs-V4706
Genes (45): ARHGAP25, NPC1, NAIF1, BAMBI, PATL1, DHRS1, CLEC7A, CWF19L1, TBC1D25, VRK3, NCF2, TSPAN2, CPNE7, ITIH5, E2F3, TTYH3, PROSER3, ZNF665, NAB1, CDKN2D, GAS1, SYTL2, EID3, ASPN, APOL3, RIC3, CAMK4, TMEM255B, NR3C1, DMXL2, UCN, NPDC1, TTC7A, CCNB2, DIABLO, FCER2, CSF2RA, XAB2, SLC25A35, RNF6, CAVIN2, NR2F1, ZNF440, LRRC69, DGKA

Column: pcbi.1010761.s009.xlsx-Epi_GEMs-V4707
Genes (39): ZNF276, FCSK, ARL8B, CYB5R5, KLRD1, KRABD2, STAT4, SORT1, SDC4, GCHFR, DUOXA2, HEG1, ZNF101, MAN2B2, ZNF83, CAVIN3, DTX3L, ADCY7, RBM43, S1PR3, GAS6, NRG1, ZNF445, POLG2, PIEZO2, DOP1A, LYST, SERPINB2, PRPF3, PDZD8, ZBTB26, PLB1, LRIG1, ZNF778, CA11, TNK2, ENO3, IRF5, ZNF526

Column: pcbi.1010761.s009.xlsx-Epi_GEMs-V4708
Genes (48): CCNT2, MEI1, CPE, PLPP1, POLH, CLSTN3, RUNX3, MED23, GDF10, CLDN4, XPA, ZNF141, COP1, GPR15LG, BRAF, IFIT3, NTHL1, GUCY1A1, ENGASE, MME, ZNF689, MB, OGG1, ABHD18, USP11, ZBTB38, PLBD1, AKAP5, RAB30, TSC22D1, DCAF16, RTKN2, NADK, S100A12, DUS2, NAIF1, CCDC88B, ZNF80, ASPHD2, RAMP3, CD96, NOTCH1, PRPF39, TTC31, ZNF280B, RAB11FIP4, MAP3K10, TFE3

Column: pcbi.1010761.s009.xlsx-Epi_GEMs-V4709
Genes (40): ZNF778, KLHL20, PHACTR1, INPP5B, CEP135, SYT11, ITGAE, NFE2L3, ANKRD36, KIAA1328, CAMK4, SBK1, PCID2, ANKRD37, ZNF766, NAGA, SGK3, NACA2, PKIG, CD226, WFDC1, NSUN6, PDPR, ZKSCAN8, IL32, SLMAP, GPR65, YY1AP1, H2AZ1, SMG6, TFF3, OSBPL11, H4C5, YTHDC2, STK26, GTPBP1, USP32, POLH, ZNF875, URI1

Column: pcbi.1010761.s009.xlsx-Epi_GEMs-V4710
Genes (41): COL1A2, IRAK1, PIK3C2B, ADA2, ITPKB, KSR1, B3GAT2, MED26, SOBP, SNAPC4, PRELP, ZNF787, USP25, AGAP9, UBE2C, CAPRIN2, SPIB, KDM4C, PARP16, CC2D1A, ZBTB44, MGP, ZKSCAN3, PDE7B, CTBP1, GTF2H2C, ZNF296, PATJ, AJM1, CHFR, GDPD1, ARHGAP19, ZSCAN25, ZNF880, HDDC3, ST3GAL2, MYL11, ZNF526, SMARCD3, ADAM19, TYMS

Column: pcbi.1010761.s009.xlsx-Epi_GEMs-V4711
Genes (41): EBLN2, ZBED5, NDE1, C1R, SLC8B1, MBD3, SNCA, ALOX5, LRRC28, PCOLCE2, LY6D, GCA, UIMC1, ANKAR, SYNGR1, ST3GAL6, PTGS1, CDC20, TNFRSF10A, DYRK1B, USP9X, SPATA33, PLEKHO2, PRSS22, SLC25A20, GATAD1, GNL3L, NBPF3, ETV6, DIS3L2, CMTM8, MRPL1, ZNF484, MYCL, IRAK2, PRF1, MUC16, NFKBID, CYP27A1, EGFL6, PLCH2

Column: pcbi.1010761.s009.xlsx-Epi_GEMs-V4712
Genes (41): MTMR9, SNN, LY9, PLCH2, ZCCHC18, DMAC2L, WBP1, USP25, CD5, GLUL, NKG7, FAM111A, LRRC37A2, SDR16C5, SAMD4A, KLK8, GPR68, ZNF398, KCNN4, ZHX2, CFAP410, DNAJC16, ARHGAP24, CCDC71L, ZNF7, CYRIA, C1QTNF3, DUSP2, ATP13A2, KCNJ2, EHF, CTLA4, GPR155, SHLD2, LPL, IFIT2, OXSR1, MAN2B1, ADA, ALG12, ZNF606

Column: pcbi.1010761.s009.xlsx-Epi_GEMs-V4713
Genes (43): ZNF10, FBXW4, PTPRN2, NAIP, PTAR1, RELT, ZCCHC24, AGO4, KIF22, SRGAP2C, ATF7IP, TRMT2B, HIPK2, BLOC1S6, SCGB3A1, RPA1, TMEM200A, ARHGAP17, ZNF678, FSCN1, TBC1D31, RBM10, ITGA4, NFYA, TLR1, ANO9, ZNF182, PLA2G6, INKA2, ECM1, ALS2, NUAK2, NKRF, ZCCHC3, RALGAPB, DUSP16, TEPSIN, CEMIP2, TMEM245, URGCP, CEBPB, ZC3H12A, NOL12

Column: pcbi.1010761.s009.xlsx-Epi_GEMs-V4714
Genes (44): KLHL15, TRMT2B, ZCCHC18, MINDY2, PRRT3, ZSCAN5A, KRABD5, CIDEB, LRP1, MTFP1, FAM167B, C2orf68, TBC1D10B, STX1A, FAM76B, CD302, IL13RA2, RCAN1, ZSCAN25, SAA1, SMPD3, RAB31, PIM2, BPIFB1, PTGS1, ANO9, WWC3, ZNF274, METAP1D, CAMK1, PRSS22, ATG13, LEAP2, TAPBPL, PNPLA6, GAN, LATS1, NOL9, MRGPRF, ANO6, SRGAP2, PHKA2, BEST1, MARF1

Column: pcbi.1010761.s009.xlsx-Epi_GEMs-V4715
Genes (42): RCAN2, TRERF1, FBLN5, CST7, MDC1, GPR68, ZNF385A, ULK2, ZNF600, ZNF875, ZBTB22, SGMS2, UBASH3B, NELL2, PIK3C2B, PKIG, TGFA, AGMAT, IL13RA1, ZBTB44, MPP7, DNASE1L3, CCDC80, WDR59, DNAH1, NAA30, FCRL3, ERN1, STIM2, SYNM, PLEKHG3, SLC22A15, ADAT2, RNF141, APBB1, KCTD20, MTG1, SHPRH, STK38, GDPD1, BAMBI, ORAI2

Column: pcbi.1010761.s009.xlsx-Epi_GEMs-V4716
Genes (42): SNX9, FAM53C, PLK2, LY6D, ZBTB26, SHPRH, MEFV, MANBA, SLC25A44, EXOC8, RAB1B, SPRR2E, ZDHHC21, CD101, BBS9, TMEM80, THAP6, VEGFA, KLF8, MAP2K6, STAT5A, MS4A2, HS3ST3B1, COL6A3, NBPF20, RASGRP1, NR2F2, GRB10, PIK3R1, NCOA3, DPP4, TDP1, FHIT, ZNF169, YLPM1, EVI5L, MAP3K14, PAQR7, POLR1F, TNFAIP3, PLEKHO2, MAST3

Column: pcbi.1010761.s009.xlsx-Epi_GEMs-V4717
Genes (43): MAGEH1, CD7, MLXIP, PHF2, ETV1, ZNF304, CTSK, CALCRL, ANXA3, NAPB, CCNYL1, KLHL2, CDHR3, VPS33B, BCL2A1, NPIPB4, ST3GAL1, ZC3H6, GBA2, LRRC27, CES1, ORMDL3, TBCCD1, KDM2B, SCG5, MLC1, RNASEK, BAMBI, HIVEP2, CWF19L1, SARM1, ZNF445, PCIF1, CLEC4E, CCDC142, UGDH, PHF6, PDGFA, PRR5L, DSE, WDTC1, ANO6, TBX1

Column: pcbi.1010761.s009.xlsx-Epi_GEMs-V4718
Genes (41): THEM4, TENT4B, GSAP, POLR2A, SLC4A8, LPIN2, PTBP2, FBRSL1, U2AF1L4, EXOC2, COG2, ABCC1, WDR27, ATAD2B, DENND3, NPRL3, MMRN2, KDM7A, HDDC3, C11orf71, R3HCC1L, SMC1A, DDX51, ISLR, CCL19, CARS2, SMCR8, SNAI1, COL10A1, ZNF564, KLK11, TSC22D2, UBE3D, JAKMIP2, TPP2, ZBTB44, ZNF740, SPARCL1, GAN, NEK8, GPX2

Column: pcbi.1010761.s009.xlsx-Epi_GEMs-V4719
Genes (44): ZNF181, DUSP16, MICA, TIA1, CHI3L2, SLC39A8, ZCWPW1, PTPN22, ZNF800, LUM, SULF1, TAF1, ZNF142, ZNF665, MON2, SMYD4, NPHP3, S100B, APOC1, MCPH1, SLC9A8, ZNF689, ZBTB48, TCF20, FGD3, GZMK, DSG3, CHI3L1, RNF38, TNS2, RAP1GDS1, MESP1, ZNF117, WASHC2C, CYB5D1, PIK3CA, LRRC27, ADHFE1, STAT6, RAB11FIP4, ZNF92, TMEM182, FAM76A, ZNF784

Column: pcbi.1010761.s009.xlsx-Epi_GEMs-V4720
Genes (42): SULF1, CD300E, HSH2D, MAN2B2, U2AF1, WDR48, APOOL, THAP12, ZNF319, PRSS23, SYNE3, TRAK2, PDZD8, CHMP7, TIGD1, TMEM167B, ARMH1, ZNF701, SLC46A3, QRSL1, NIN, GALNT6, ARMCX3, CHIT1, CRCP, C18orf32, SELL, ZNF626, TOGARAM1, AP1S2, SWSAP1, ITM2C, ZNF383, PERP, IDO1, ATP13A3, ETV6, NCOR2, CALD1, GOLPH3, CYP1B1, TYW1B

Column: pcbi.1010761.s009.xlsx-Epi_GEMs-V4721
Genes (43): KLRC4, PLVAP, SLFN11, COL3A1, ZC3H10, ATP8B2, MAP3K12, CXCL17, ZBTB38, ZNF182, TXNDC11, BTAF1, WASHC4, CXCL6, CCL23, PRH1, POMC, TARBP1, STAT4, ZNF275, KDR, METTL3, ZNF589, TDP1, PTPRG, ATXN3, SOD3, MAU2, CCDC142, TENT5A, HVCN1, PTPN12, GATA2, NUDT19, ZNF273, LRRC8D, MT2A, BASP1, TMEM255B, INPP4B, MSLN, MAN2A2, CWC22

Column: pcbi.1010761.s009.xlsx-Epi_GEMs-V4722
Genes (43): AREG, HBA2, ZNF117, ZNF234, ETV3, SLC38A12, RNF113A, ARAP3, DPYD, MSR1, CLIP4, VILL, EME2, CBLB, ZNF331, LMTK1, ZDHHC17, KDM5D, SAMD4A, CCNA2, NADSYN1, LBH, FAABTP, ZNF552, ARL17A, GADD45A, ZFP91, PGAP6, SFT2D2, RAB12, RASSF4, N4BP3, ITM2A, KDM7A, RECK, GLMN, SESN3, FHL1, KLHL36, FAM110D, FCSK, TAF3, MGA

Column: pcbi.1010761.s009.xlsx-Epi_GEMs-V4723
Genes (47): ZNF813, CBR4, TRMT6, RBM15, ATF1, ARK2C, ARAP2, KLF9, ZC3H18, HPGD, PLAUR, IL13RA2, PARP6, CP, ZNF500, TNF, KCNJ8, DIRAS3, DUOX1, CYB561D1, CTSL, TMEM120B, KDM5C, NBPF19, CEP135, MGA, ZSCAN5A, COL11A1, ZNF512, UNC13D, SMAD9, CXXC5, ZAP70, NCF1, LHFPL6, CHD8, MCTP1, MAML2, CASD1, SLC1A7, LPL, CENPW, USF1, PIBF1, LIG4, PBX4, RGCC

Column: pcbi.1010761.s009.xlsx-Epi_GEMs-V4724
Genes (44): PXDN, SGTB, PDK3, CAV2, ANKRD36C, RAPGEF2, OSM, NAAA, ZNF441, GPD2, GPR155, DLEU7, SLK, SLN, POLH, TRIP12, PFKFB4, FRAT2, BTN3A3, NPPC, PLEKHA2, MAN2A2, RARA, TXNDC16, WDFY4, RAP1GAP2, FOS, TMEM33, DYRK2, CEP135, PGAP1, MACC1, RRAGB, ZNF18, TXNDC11, PRDX1, TBC1D4, RASD1, LRP2BP, TAPT1, TLR6, LPCAT1, ACSF3, MPHOSPH9

Column: pcbi.1010761.s009.xlsx-Epi_GEMs-V4725
Genes (45): ZNF668, CDH11, FAM219B, TCIM, GPATCH1, GPD2, SPINK2, PPP1R12B, DENND5A, TDP1, CCL4L2, DLC1, MICAL2, SH2D1A, STK32C, CNTNAP3B, ATG7, GXYLT1, AGAP4, RHEX, CAPN10, HOXD8, ACER3, DENND1A, NR2C1, ZNF224, CD28, COL9A3, STAG3, DAPK2, KMT2B, CD24, P2RX1, EFNA5, PIK3C2A, KLF4, BTBD7, TFCP2, TXNDC11, THY1, ZNF540, NPC1, WAPL, HDAC7, SUGCT

Column: pcbi.1010761.s009.xlsx-Epi_GEMs-V4726
Genes (44): BAZ2B, ERMN, ATG2A, BBIP1, FRMD4A, ARHGAP11B, ACTR3B, ANXA1, INTS8, IQCB1, DAGLB, VPS26B, HEATR3, C12orf42, SHISAL2A, CSF1R, C2, PTHLH, GNB5, POGLUT1, CXCL1, CD80, ARHGAP29, RPS6KB1, ZMYND11, RBM12, CAMK1, TSPYL4, SPRR1B, IRF5, ZHX3, SOX18, BLTP2, CCDC9, LENG8, MMP10, CLSTN1, S100A14, PRKAR2B, NRP1, TLE1, CTSC, STAT4, PBX4

Column: pcbi.1010761.s009.xlsx-Epi_GEMs-V4727
Genes (45): PARP4, TXN, BOLA2B, THY1, ZNF678, ACP6, KLHL27, SLCO3A1, SNRNP48, HEMK1, SMCO4, TSLIG3C, KPNA5, STIM1, LCOR, PHF12, DENND6A, ATF3, GLE1, ARHGAP29, SH2B1, TTYH3, KLHL2, LRIG2, ZNF107, ACSL1, DOT1L, IL17RA, UHRF2, ZBTB34, KCNMA1, MEF2C, PRRX1, PTMA, TNFAIP3, JAZF1, STX16, ZNF821, TGFBR3, CPAMD8, FBLN1, CLEC2D, CAPN15, CIART, ASGR2

Column: pcbi.1010761.s009.xlsx-Epi_GEMs-V4728
Genes (40): PPP1R12B, P2RX1, LAMC2, CIDEB, TBC1D9, MACIR, S1PR5, CDK5RAP1, ZNF76, CD34, TXNDC16, MTA2, DNAAF2, PTPN22, TOX2, PMCH, SETD1A, CCR4, CCDC102B, WAPL, ZNF740, GRHL1, USP20, MRC1, ZNF222, CWF19L2, TTC7A, LRRK2, POLI, HAL, MEOX1, SESTD1, SUSD1, ZNF211, OLFML2A, POMC, EPS15L1, MR1, KAT7, DYRK2

Column: pcbi.1010761.s009.xlsx-Epi_GEMs-V4729
Genes (42): CYP3A5, ANKRD27, RSKR, FBLN5, BOD1L1, FAM3D, ADGRE1, GDF15, STAT5B, ZNF615, P4HTM, OTUD7B, S1PR3, TCF7, NEMP2, TMEM170A, CDH11, FGF7, KRT19, EDN1, ZNF740, PRKCE, GZMK, TSPAN1, TASOR, GMEB2, LFNG, ACAD8, NRF1, ZNF527, IDE, DSC3, RPP21, RASSF6, VNN1, USP36, ITFG2, GJA4, CYP27A1, BEX2, ESF1, ITM2A

Column: pcbi.1010761.s009.xlsx-Epi_GEMs-V4730
Genes (42): MAN2B2, MTMR11, FBXO3, SH2D1B, TGFBR1, ZNF117, QRSL1, KRABD5, PLAG1, TUBGCP6, DNASE1, CARNMT1, PITPNC1, ZNF564, STK32C, MTERF2, ST3GAL2, SLC7A6, LCAT, TBC1D14, CRADD, PCMTD2, TMEM100, SFI1, GFI1, RUBCN, SLCO2A1, LRRC26, SCML4, C1orf21, LYAR, VAV1, SPIDR, GPX2, SPRR2B, MAN2A1, TASL, ZNF566, PRG4, RNF122, SLC25A26, HYAL2

Column: pcbi.1010761.s009.xlsx-Epi_GEMs-V4731
Genes (46): THAP12, NPEPL1, RPS3, NBL1, HERC6, RAI14, ZNF548, SLC60A2, NDRG2, TAGLN, COL1A2, FAP, OSM, PELI2, EPHA4, NRGN, RNF144B, PCIF1, SLC25A40, GPR155, EP300, PROCA1, SCAF4, OBI1, FBXL20, NPDC1, ARNT, SEPSECS, RAPGEF6, ZNF615, RBM45, BIRC5, DUSP6, PCNX2, C1QB, AKAP5, RASSF2, HTRA3, RAB30, SH2B3, NOD2, SLC22A15, TXNDC16, MATN2, LFNG, DUOX2

Column: pcbi.1010761.s009.xlsx-Epi_GEMs-V4732
Genes (43): EPHA1, YPEL2, SLC35E2B, DSC3, CCL23, CSGALNACT1, RUBCN, PRCD, ANGPTL2, RAB8B, NPPC, ZNF611, HES4, ISLR, DIDO1, DST, ANKRD36B, FICD, PGF, HIP1, C15orf40, INPP4A, SLC9A9, POLG, PPP3R1, IER5L, IGF2, PITPNM1, CHN1, TREM2, MAOB, SPINK6, GRAMD1B, SPN, ZXDC, FBN1, TLR1, TIPE1, RFX2, LIPE, KCTD7, PHKG1, PRKCB

Column: pcbi.1010761.s009.xlsx-Epi_GEMs-V4733
Genes (44): LEF1, KIAA1958, FYCO1, VMO1, ANKAR, TTLL3, DFFB, ZDHHC17, ZNF329, MPP1, GIMAP6, ZFYVE28, YOD1, STAG1, MILR1, LPIN2, MON2, BEST1, NCCRP1, FABP3, ZFC3H1, NPIPB5, GLMN, PRSS22, PGD, LMTK1, WDR54, APOL1, PACSIN1, HOXD8, GPX2, NUP153, ZBED4, TRIM35, ZNF419, PRPS1, KCNK5, VMAC, TNFAIP6, ATP7A, LIN7A, COL4A1, ZNF234, UVRAG

Column: pcbi.1010761.s009.xlsx-Epi_GEMs-V4734
Genes (43): NUAK1, RECQL, ACTA1, BORCS6, CSNK1G3, PDK3, PLAG1, MROH1, TREM1, ZNF333, MT1M, AUTS2, ADGRF5, CSF3, MVB12B, B4GALT5, HHEX, DHX58, GPR65, PHLPP2, DOCK10, TAS2R14, SMYD4, EMILIN2, TMEM161B, PM20D2, SHLD2, ATOSB, LAMB1, SLC25A42, NMB, ARPIN, NHSL2, GCNT2, GLE1, MIA2, TDP1, SLC38A7, MAP3K14, PRSS23, ANXA1, PTGS2, SELENOM

Column: pcbi.1010761.s009.xlsx-Epi_GEMs-V4735
Genes (41): TNFSF14, CST7, RANBP10, LCORL, CNOT10, BTAF1, LMOD3, CCDC141, ZNF182, AKNA, GLT1D1, OGFRL1, CNFN, PARP8, MMP23B, KLF12, MBD6, KBTBD7, ZNF668, PARP16, TNIP3, ABI3BP, KCTD12, CSF2RB, IFI6, ST8SIA1, CGRRF1, HOMER1, LRIG2, ESF1, LAG3, TSLIG2, PRXL2A, KLF11, TAF1A, FBF1, NOL9, SNAPC4, ZBTB35, TTC9, COL8A1

Column: pcbi.1010761.s009.xlsx-Epi_GEMs-V4736
Genes (42): MINDY2, PRCP, WWTR1, FAM13B, APCDD1, KCNJ2, TRIB3, PIGM, RUNX1, ATP2A3, IL33, ZBTB22, COL7A1, ZNF567, HOXB2, HBB, C12orf60, EEF1G, ZNF48, AP4B1, CXCL17, KLHL6, NEK5, NFYA, SPTBN1, ALDOC, RNF169, CST7, EIF4E3, SMAD4, MLYCD, TUBB4B, TRIM66, PRPF39, USP9Y, SF3B3, NEO1, INKA2, OCLN, MATK, BMP2K, SAMSN1

Column: pcbi.1010761.s009.xlsx-Epi_GEMs-V4737
Genes (44): RASA1, GALNT6, TTBK2, NEMP2, TUBE1, PPP1R12C, OSBPL5, ACSL6, GOLGA8A, RP2, CRACR2A, CD247, AGMAT, VPS33B, TCP11L2, P4HTM, VEGFA, TRAPPC14, NPEPL1, TMEM88, TFPI, SMAD4, TCEANC2, PALMD, TYW1B, MAGEE1, ZBTB24, PGBD2, PHF2, SPN, PLBD1, ADM5, FEM1A, IL11, SLC16A7, RCOR1, MCM9, SLAIN1, PAXIP1, RAMP2, RIN2, KLF7, SYT15, GZMH

Column: pcbi.1010761.s009.xlsx-Epi_GEMs-V4738
Genes (40): HS3ST1, SLC40A1, ZNF761, VNN2, MYOM2, KRT16, LRRC17, LRRC26, NSF, CLDN5, ATF5, CREBZF, OTUD1, RRM2B, POLR3A, ARMC5, PRIMPOL, ADA, GMEB1, REV3L, ANKRD42, CHMP7, RAB30, NMB, ZBTB39, SHC1, TEPSIN, NAF1, IGF1, C5AR1, APOL3, ZNF571, VWA1, GDPGP1, MAN2B1, ZGLP1, SMARCA2, CTTN, SS18L1, HCFC2

Column: pcbi.1010761.s009.xlsx-Epi_GEMs-V4739
Genes (40): METTL4, TMIGD2, PLEKHN1, SFXN5, ZNF787, F2R, LIF, USP53, RAD54L2, TBC1D14, METTL8, PODXL, RIPK3, SH2D1A, OTUD7A, TNFRSF9, SMYD4, ADCK1, ZNF671, IGFBP7, THSD1, INPP5K, GNL3L, VIM, FAM221A, PRR7, CR2, CLEC11A, PALMD, DNAJC27, VILL, GSN, KCNA3, TGFB3, POU3F1, TRIM5, LDLRAP1, CSF1R, IL2RB, ECM2

Column: pcbi.1010761.s009.xlsx-Epi_GEMs-V4740
Genes (44): PPP1R21, JDP2, KLRG1, PURA, MAP3K14, CRIM1, CC2D1A, CLDN15, RAB11FIP2, COG5, NFKBIA, CDK5R1, RBM47, TFPI2, C12orf76, PARP16, USP7, TSHZ2, TCHP, BRICD5, PPIAL4G, ATP2B4, ZNHIT6, NPDC1, ZNF419, CNNM3, MITF, ZNF8, LOXL1, TNFRSF25, PIAS2, SERPINB9, GAPDH, XCL2, TTC9, CYP4V2, STIM2, ELMOD3, ARHGEF11, ITPKB, ZNF641, PPP1R14B, SLC10A7, CSF1

Column: pcbi.1010761.s009.xlsx-Epi_GEMs-V4741
Genes (43): RGPD5, MTRFR, UMAD1, UBOX5, BRAF, NDRG1, SELENOM, MDFIC, RETREG1, LEF1, ZNF687, ZNF624, LY6G5C, ZNF573, ANKRD35, ZNF318, NUDT7, EPG5, TATDN2, SUZ12, ARHGAP19, COL1A1, OCEL1, RNF135, ZNF684, MESP1, ANKRD52, ADAM28, FBXL3, CCDC32, VSIG4, ACADSB, ENPP2, BLOC1S3, PIAS3, AQP1, SPON2, APOBR, SLC25A45, ZNF432, TARBP1, SRGAP3, CFAP410

Column: pcbi.1010761.s009.xlsx-Epi_GEMs-V4742
Genes (44): COL13A1, COG3, RABEP2, ZNF524, SGMS2, CD69, LYNX1, ZNF333, GNG11, SEL1L3, TMEM86B, CEP126, C2CD2L, HMGCR, SMIM5, HCFC1, CRYAB, LY6D, TNFRSF10A, CBLB, WNT5A, NBPF20, ZBTB40, CD200, CCL17, NR4A2, ZNF765, CPEB4, ZDHHC2, TUBE1, ARHGAP18, AXL, BCL9L, CTSC, CCDC88A, SPON1, TOM1, CD1C, LMTK2, HERC6, KANSL1, SKIC3, EPAS1, GCC1

Column: pcbi.1010761.s009.xlsx-Epi_GEMs-V4743
Genes (41): PTPN12, ZNF83, RHCG, CNBD2, SHROOM1, FSAF1, RIN3, RNF43, SLC8A1, AGAP4, AARSD1, DGKH, PECR, H6PD, EMSY, AP3M2, HOPX, PRPF18, DNAJA4, ATP1B3, PLCXD1, MIGA1, SNAI3, MAP3K7CL, PROB1, TNF, GCSAM, PLK2, UBA7, ZBTB21, LAMA3, P2RX1, EBI3, NEU3, NPIPB5, BCDIN3D, PGF, RAB4B, UBE3D, URGCP, DEGS2

Column: pcbi.1010761.s009.xlsx-Epi_GEMs-V4744
Genes (31): THBD, ZNF276, TNNT3, ATF1, CCR2, ARHGAP18, CRTC2, PAQR6, MARCO, PDE4D, FOSL2, STK39, ACACB, TNRC6C, MORC3, SEC24A, THY1, TENT5C, TSLIG3B, SLC43A1, HIRA, EXOG, C1orf21, OPA1, NSG1, EPHA4, SLAMF9, SLC26A2, MDFIC, NSUN3, LEMD3

Column: pcbi.1010761.s009.xlsx-Epi_GEMs-V4745
Genes (43): C5AR2, H2AC6, ARHGEF2, MCM3AP, RNF216, RGPD5, ZC3H10, ARHGAP27, SCLT1, SH2D3A, THSD1, CDHR3, TAF1C, RUNX1, FCRLB, IGF2R, MBNL3, SLCO3A1, ZNF844, NEXN, KIZ, ASRGL1, LPAR5, BTN3A1, HUS1, N4BP1, ENO2, FOXJ3, SLC25A40, B3GAT1, TGM1, AP1S3, SPRR2E, ZNF224, ZMYM3, SIMC1, PIK3R5, FLT4, AP1G1, NUP107, B3GNT7, RBKS, CCDC144A

Column: pcbi.1010761.s009.xlsx-Epi_GEMs-V4746
Genes (44): S100A8, PGM2L1, BCDIN3D, DFFB, CTDP1, IP6K1, ARAP1, FAM193B, KMT2D, KRT18, IL1R2, PIK3C2A, AGAP2, ALOX5, EPB41, SLC12A6, CLEC16A, GGT5, MMP3, NPHP3, P4HTM, ENGASE, TBXAS1, PABPC3, ZNF600, NXPH4, ZNF28, MCM3AP, MARCO, PROSER3, BATF, ZNF808, CHSY1, PIGA, PAN3, PGBD4, MTA2, FCRLB, ZAP70, SLC51A, TBC1D19, PLK2, RAD54L2, MBNL3

Column: pcbi.1010761.s009.xlsx-Epi_GEMs-V4747
Genes (42): HSPA2, HASPIN, CA9, COL18A1, NUDCD3, CHM, FOXJ3, A2M, NBPF15, NEO1, LRRC28, PPIC, BASP1, POC1B, NOCT, CCL28, FCRLB, LPGAT1, COL6A3, FAM228B, KRT75, KLHL2, RPS6KC1, POC5, RFFL, L3MBTL3, DIP2B, GBP5, GDF11, DCP2, MMRN1, HIF1AN, EPHX2, TRMO, CSF2, MVB12B, CCR7, TCAF2, VPS13C, GATA3, ZBTB43, CTSL

Column: pcbi.1010761.s009.xlsx-Epi_GEMs-V4748
Genes (38): ZNF383, APOLD1, RAB37, MARCKS, OSGIN2, SRCAP, NLRC4, COL12A1, MORN3, DENND6A, CTLA4, ZNF548, TKTL1, ERMAP, GPR15LG, FN1, XPA, METAP1D, HERC5, ZNF84, TPRN, ADH7, PDE4A, PAQR7, EXOC2, ZNF91, CEP85L, KIF3A, PAN3, MUC1, AOC1, ALG11, SLC30A1, ZBTB7B, TOP3B, RADX, S100A8, FHL3

Column: pcbi.1010761.s009.xlsx-Epi_GEMs-V4749
Genes (44): TDO2, CLEC2D, TREM2, KDM4C, WDR6, C2, SLC16A13, ERN1, PSTPIP2, NLRP2, RIN2, CEP78, NOTCH3, STAMBPL1, GSPT2, LIF, DOP1A, ATP1B3, TCFL5, ATP7A, KMT2B, USP9Y, MACC1, C11orf96, MAML3, DENND11, RHBDD1, NMT2, RASD1, RABL2A, ZBTB39, PPTC7, KIAA1328, PPP1R21, RNF168, RNF111, ZNF275, MVB12B, LRRC15, ATP6V0A1, SPATA2L, TRIM46, KLF4, PPIAL4G

Column: pcbi.1010761.s009.xlsx-Epi_GEMs-V4750
Genes (37): IGFBP6, IL6, SLC60A2, RPA1, ACKR3, GTF2B, PAQR7, KDM1B, ARK2C, GATA3, ING1, IL6ST, KIAA1328, RBBP5, EIF2AK3, PGM2L1, NMB, NXPH4, ASPM, COL11A1, SLCO4A1, IFIT1, COL6A2, NEMP2, TOP3A, MGRN1, PI4KA, ZNF529, NOMO1, CIPC, LEPR, MIA2, MBTPS1, PIP, TNRC6C, CXCL9, CDKAL1

Column: pcbi.1010761.s009.xlsx-Epi_GEMs-V4751
Genes (42): FBLN5, ABCC10, SERF1A, MCM7, DIABLO, STAP1, MT1G, SERPINB13, RASA4, GK, RCOR3, LGALS1, USP24, H2AZ1, DENND1A, BBS9, ICOSLG, SGMS1, TYW1B, C17orf67, CEP120, AKAP8, ZNF296, KIF13A, CHST2, KLF5, PAQR7, CCN2, ACSS2, MLYCD, DENND11, ATF7IP, GPX3, VAMP1, TNFRSF10A, IKZF2, NSF, JARID2, SYTL3, LRRC7, ZBTB39, KIF22

Column: pcbi.1010761.s009.xlsx-Epi_GEMs-V4752
Genes (40): TBX21, CLSTN1, PPP1R15B, EMILIN2, ZNF529, AP3M2, HUS1, POMT1, MACIR, PLTP, NRGN, PITPNM2, IKZF4, CIITA, TIE1, PPP1R14B, RALGAPA2, RDH5, CXXC1, DAPK1, STK38, EAF2, SLC35E1, DDX19A, ASTE1, FMNL3, PRKX, PTGDS, IQCB1, BCL2L14, RAPGEF6, RARA, MROH8, UBOX5, SDR42E2, GZMM, ANPEP, ZFX, H2AZ1, SLC51A

Column: pcbi.1010761.s009.xlsx-Epi_GEMs-V4753
Genes (46): ZNF431, TCIM, KCNMA1, KLHL20, TRAF1, BAMBI, ZFYVE27, ZNF266, WHAMM, CLEC5A, ZNF100, TOGARAM1, PYGL, ABHD18, RASSF4, CD36, LTO1, TET3, ZFPM1, PRPF18, ASPHD2, IL23A, FFAR2, KRT8, TRAPPC9, ADA, NAP1L5, HTRA1, THRA, BICDL1, ANGPTL2, RNF41, ECM1, ZNF502, ATXN2, ZNRF2, USP49, NUDT17, VWA1, HYCC2, SOCS2, HIP1R, YJEFN3, NUP58, H1-2, B3GAT2

Column: pcbi.1010761.s009.xlsx-Epi_GEMs-V4754
Genes (43): NRP2, PHTF1, EMSY, SETD1A, ODAPH, ADAM17, KCTD7, PLCG1, PLCB1, FRMD4B, SERPINH1, IFIT1, USP53, MXD1, CDK1, MYD88, FBF1, DENND3, DYRK1B, TBL1X, ZNF84, TTC38, TRAPPC5, TDP1, SPON1, ZNF654, METTL15, LY9, CDC14A, ACSL1, SNCG, C1orf162, TMEM140, STAG3, GNLY, NEDD1, SLC4A7, ADGRE1, SPEF2, KCNJ2, PRR5, PLTP, BCDIN3D

Column: pcbi.1010761.s009.xlsx-Epi_GEMs-V4755
Genes (39): ITPK1, S100P, SUGP2, CENPB, LYNX1, A2ML1, ZNF44, H2BC15, CA13, ZRSR2, ACBD4, TRIM66, AGO3, LRRC25, TTYH3, ELK3, ALOX5AP, EEIG2, DSG3, TFPI2, AKAP17A, AMPD2, WDTC1, PGD, LCOR, SYP, KLRD1, STX1A, VPS8, MSC, PXYLP1, GK, SH3BP2, LMTK1, PRG4, MAP3K3, SPINK5, DENND3, NTHL1

Column: pcbi.1010761.s009.xlsx-Epi_GEMs-V4756
Genes (41): TASOR, TFF3, SLC2A6, PAQR8, ZNF500, STMN3, BCKDHA, ARPIN, ACP3, SP140, PTPRJ, CYSRT1, PLPP1, IER5, SNAPC4, BEST1, KBTBD2, ETFDH, TACC3, SNX22, STRBP, S100B, ST6GALNAC6, MT1H, SAMD4B, RRM2, RFESD, KIAA1328, ITIH5, RAB30, SELENOP, CP, PEX39, NEK7, FLVCR1, ADNP2, STIM1, CHI3L2, ATP6V1E2, ALG12, INAFM1

Column: pcbi.1010761.s009.xlsx-Epi_GEMs-V4757
Genes (44): LUM, PTGS1, TYROBP, CD14, TLR2, AFTPH, SENP7, RNF216, PPP1R3F, TIMP3, ELP2, APOA1, GOLGA8B, UBE2S, RAB29, ZNF816, IRF8, ADPRM, G0S2, BMF, SMYD4, PBXIP1, USP35, MAPK8IP3, USP25, NXPE3, S100A13, NAGA, FAS, FAM13A, TTC33, ZNF48, TARBP1, NAA30, ZNF227, SCX, ZNF587B, CLNK, ADGRE1, ARMC2, TGM2, EFR3A, PILRB, KRABD2

Column: pcbi.1010761.s009.xlsx-Epi_GEMs-V4758
Genes (41): FPR3, DMGDH, ZNF74, MNT, MAML3, SHC1, CALHM6, TBC1D14, ZNF787, SYNJ1, TSHZ2, S100A7, RAB37, SYNPO, ABHD18, LRRC37B, ZNF646, ADRB2, NUP214, RENBP, RBM34, NPIPB15, PLOD2, KIF21B, ACE, BICC1, NISCH, NELL2, XPO4, TAF8, GNG8, BCAT1, ASS1, VPS45, FAR1, ZNF563, TMEM158, ZNF628, ITPK1, KIR3DL1, CPM

Column: pcbi.1010761.s009.xlsx-Epi_GEMs-V4759
Genes (42): LYRM1, IDNK, MRPL38, ANKRD22, AREL1, MLH3, LAMB3, CCL21, TXNDC16, TBPL1, PLXDC1, ZNF880, SLC7A11, PITPNC1, CFAP410, PXK, NMB, CD8A, ZNF512, SFXN5, RELT, ALOX5, ZNF611, SLC25A20, CALD1, SLC25A38, SPNS2, PLXDC2, DNAJC13, YJEFN3, ACTB, FKBP15, INKA2, C17orf67, C11orf71, PRKACB, PRICKLE4, SLFN11, SIRPG, APLNR, PATL2, IL17RA

Column: pcbi.1010761.s009.xlsx-Epi_GEMs-V4760
Genes (42): CUL2, DENND2D, GPRIN3, RAPGEF6, ANKH, KDM5D, HAS2, TRIM66, MAFK, TIPARP, KRABD2, OLFML2A, SPMIP8, ZNF384, RASSF7, NEO1, PIF1, NBPF14, C1S, NAP1L5, TMEM181, ARL11, SPTBN1, ADGRF5, TTC12, ARRDC2, ICOSLG, GNPAT, GALNT10, ZNF92, MAML1, EXOC8, PLK2, ATP6V0A1, WDR44, LAMC2, CSF3, ZNF335, STX1A, MCTP1, PGAP3, ZNF124

Column: pcbi.1010761.s009.xlsx-Epi_GEMs-V4761
Genes (43): IPCEF1, ZNF776, GMPR, CEP120, MARK2, MDC1, CRTC3, PRMT7, PER1, DDI2, SPON2, COL3A1, RAB27B, TUBE1, LPGAT1, COL19A1, ZNF573, ZBED6, GBP3, RUNX2, INPP5B, PPP1R3E, KLF5, MCM5, KAT2B, PDPR, MCAM, PDE4A, PAQR6, MAP1A, SLC60A2, CYB5R5, RPUSD2, VAMP4, IRAK3, ZNF512, SLC12A6, SPIN2B, GAB1, SMCR8, EDRF1, ZNF16, BMP2K

Column: pcbi.1010761.s009.xlsx-Epi_GEMs-V4762
Genes (42): HERC1, EPB41L3, PYGO2, FRAT2, ZFAT, CEBPD, RDH13, ANKZF1, PTGIS, LRRC37A2, KLHDC7B, ZEB2, ZNF778, LCE3D, RAB20, PCNX1, ELAPOR1, KBTBD2, FMNL3, RBMXL1, C11orf71, DUS2, SDC1, CXCR6, RIN2, ZNF790, QPCT, TAF4, SOCS5, CTLA4, SPOPL, CLEC11A, FAM110A, TTC21A, TRMT10B, SLAMF9, PDE7A, CEP57, ZMYM6, ORAI2, FAM111A, SGMS1

Column: pcbi.1010761.s009.xlsx-Epi_GEMs-V4763
Genes (43): ZBTB35, SIRAL2, TXNDC11, FOXO4, SERTAD2, TYK2, RUNX3, RELCH, ZNF510, ZNF74, RASSF2, MED14, CCN5, ZNF721, CD36, MPZL3, NHSL2, CCDC152, GRN, LIMS2, MMP11, ZNF429, ZBP1, RAB33B, ZNF554, HTRA1, RAI14, ABCC10, HSF4, ARK2N, DOK3, N4BP3, LRRC32, INTS6L, CLCA4, ZNF585B, GPX2, TMEM106A, DCN, FOXP4, ZNF678, USP38, FAM53B

Column: pcbi.1010761.s009.xlsx-Epi_GEMs-V4764
Genes (48): SEC23A, ADGRE1, SYNJ1, CSF3, CEP120, APOA1, CHD1L, JARID2, ATP11A, HES1, CFD, PRPF3, RBM26, KIZ, SEMA6A, STRADB, ABRAXAS1, ARL14EP, SLAMF9, LRRC37A2, ECM2, TF, PMP22, OPN3, LMTK3, HUS1B, ANKRD52, R3HCC1L, BLTP3A, BLM, TMEM156, CNBD2, BEX5, SESN2, SELENON, ZNF652, RAB27A, NCOA7, TPK1, CGAS, COX18, TMEM200A, IL7R, ZNF10, PPP1R10, TTPAL, MAFB, UNC13D

Column: pcbi.1010761.s009.xlsx-Epi_GEMs-V4765
Genes (46): ZFP14, CATSPERG, PPM1K, MYL2, IL18R1, SLC4A8, ABHD15, APOBEC3G, OLFML2A, SEMA3C, BBS9, POLI, ZNF606, ID1, LTA4H, EHMT2, SERPING1, CD52, CACNA2D3, IL1A, SSBP3, DGAT2, FRMD3, PDGFRL, APOA1, CTSK, ZNF668, TRIB1, H6PD, GABARAPL1, TOP2A, SYP, ZNF345, CCDC159, ABHD18, CDH13, SPP1, FCHO1, ZNF611, SSH1, PCNA, ZNF507, SESN3, PER1, TNNI2, EXD3

Column: pcbi.1010761.s009.xlsx-Epi_GEMs-V4766
Genes (46): CAAP1, TAPT1, APH1B, SIPA1L1, TCEANC, ARHGAP11B, MAOB, SUSD1, S100A12, FXYD2, MFSD8, ZNF589, TMEM143, FAM162B, ZNF282, ZNF566, WDSUB1, ARPIN, RFXAP, SECISBP2L, KIR2DL1, PLEKHG2, SLC9B1, PILRB, COL17A1, TRIM52, FUT8, NSUN6, ASS1, ASAH1, KSR1, SLC27A3, AZGP1, KIAA0232, APOBEC3D, PEX1, BRCC3, IRF5, ZNF799, ALDOC, SENP3, ANKMY1, SLC25A24, MS4A7, TSGA10, NRDE2

Column: pcbi.1010761.s009.xlsx-Epi_GEMs-V4767
Genes (45): SOD2, ZNF799, LPAR2, SELE, CPM, SAMD4A, FBXL17, ARID2, XRRA1, MPZL2, TRMT2B, COL3A1, EDRF1, TUG1, IGFBP3, RRAGB, CSF2RA, DCP1B, PPP1R21, CKAP2, FHL3, PAXIP1, STAT5B, TRIM25, PLAU, RFWD3, ADAMTS9, VPREB3, ARAP3, MMP13, ST3GAL2, CXCL9, KDM1B, RXRB, MAGIX, PRIMPOL, SPARCL1, SYT5, MAN2A2, ZSCAN25, WDR89, ARPIN, BTLA, SH2D1B, VPS50

Column: pcbi.1010761.s009.xlsx-Epi_GEMs-V4768
Genes (44): NAIP, BCO2, SLCO4A1, MTA2, PTN, CENPL, GBA2, CLK2, KLRB1, ZNF785, XKR8, CHST15, COL1A2, SLC39A8, TMCO6, MOAP1, CST6, MCF2L2, FRY, ZNF865, CAPN10, ATXN1L, MMEL1, DRC12, RFESD, ADGRL4, TMOD2, JSRP1, MITF, GPHRB, GPM6B, ZFAT, WDFY1, MON1B, SPNS2, ZNF76, CD93, GEMIN7, TBPL1, ANKRD13A, SFR1, FGFR1, CD160, HVCN1

Column: pcbi.1010761.s009.xlsx-Epi_GEMs-V4769
Genes (43): THBS1, MGST1, CCNT1, HHEX, SOSTDC1, RARRES2, VPS13D, FZD3, MAML1, TTLL3, MATK, PASK, TRIM41, ZNF516, TNFRSF10A, CPEB2, GSDMB, SLC25A40, ZNF891, NLRC4, PHF8, MMP19, ERCC5, OTUD3, CACNA2D3, ZNF624, OAS1, SCLT1, TRIQK, SERPINE1, CLEC16A, CTSD, CTSL, MAOB, CDKN2D, TMOD2, PRPS1, C5AR2, INAFM2, NSUN5, ICA1L, CHST15, HELLS

Column: pcbi.1010761.s009.xlsx-Epi_GEMs-V4770
Genes (44): DCAF16, HSPB8, CRADD, NR2F1, SNX22, GABARAP, RAMP3, RBMXL1, ZNF76, ZNF248, SECISBP2L, STRADB, GOLGA8A, MAP3K8, TYW1B, SH2B2, PAFAH2, AHCYL2, GIMAP5, ZNF592, LYL1, FOXO3, PRKCE, ZNF141, BBS2, CXCR3, UVSSA, CTBP1, NUDT16, ASAP1, CD8B, TFPI, FAM13C, SLC35E3, EMSY, NAAA, SETD4, ZSCAN5A, PCGF3, TCHP, ARHGAP27, SFXN3, ZNF563, TNFRSF25
